Paper: PMC9446843
Gene lists read by software from the paper's tables and supplementary files (Rummagene). Names were converted to human gene symbols, whatever the organism studied; row order is not kept.

Column: 12967_2022_3613_MOESM2_ESM.xlsx-ST3-Unnamed_3
Caption: used to generate, optimise or test PRS can lead to overfitting and other biases [3**2**]  Additional file 2: Table 1. Cohorts used for the cutaneous melanoma susceptibility discovery meta-analysis GWAS. Table 2. Per study melanoma specific survival GWAS results. Table 3. Pigmentation loci excluded from the cutaneous melanoma susceptibility polygenic risk score. Table 4. Naevi loci excluded from the cutaneous melanoma susceptibility polygenic risk score. Table 5. Naevous count SNPs included in the naevus polygenic risk score
Genes (28): ADGRV1 AGR3 ASIP CCND1 CDKAL1 CYP1B1 DSTYK FOXD3 HDGFL1 IRF4 KIAA0930 MAFF MC1R MCF2L MED13L MFSD12 MITF MKLN1 MX2 OCA2 PLXNB2 PPARGC1B SLC45A2 SOX6 TERT TMEM38B TYR TYRP1

Column: 12967_2022_3613_MOESM2_ESM.xlsx-ST4-Unnamed_3
Genes (20): AGR3 ATM CYP1B1 DTNB HDGFL1 IRF4 KIAA0930 KLF4 MAFF MC1R MFSD12 MKLN1 PARP1 POT1 PPARGC1B RAPGEF1 SOX6 STN1 TMEM38B TP53
